Paper: PMC9636786
Gene lists read by software from the paper's tables and supplementary files (Rummagene). Names were converted to human gene symbols, whatever the organism studied; row order is not kept.

Column: 12935_2022_2740_MOESM2_ESM.xlsx-Diff_Exp_PEO1_MI_vs_DMSO-Table_S1C_Differentially_expressed_transcripts_in_PEO1_cells_following_MI-136_0_8μm_treatment_for_9_days
Caption: Supplementary Material 2: Table S1A. Differentially expressed transcripts in PEO1 cells transfected with MEN1-targeting siRNA vs transfected with scramble siRNA, determined by stranded RNA-Seq. Table S1B. Differentially expressed transcripts in PEO4 cells transfected with MEN1-targeting siRNA vs transfected with scramble siRNA, determined by stranded RNA-Seq. Table S1C. Differentially expressed transcripts in PEO1 cells following MI-136 (0.8 µM) treatment for 9 days. Table S1D. Differentially expressed transcripts in PEO4 cells following MI-136 (0.8 µM) treatment for 9 days. Table S1E. Differentially expressed transcripts in PEO1 cells following EPZ5676 (3.2 µM) treatment for 9 days. Table S1F. Differentially expressed transcripts in PEO4 cells following EPZ5676 (3.2 µM) treatment for 9 days. Table S1G. Differentially expressed transcripts in PEO1 cells following EPZ5676 (3.2 µM) and MI-136 (0.8 µM) treatment for 9 days. Table S1H. Differentially expressed transcripts in PEO4 cells following EPZ5676 (3.2 µM) and MI-136 (0.8 µM) treatment for 9 days
Genes (1744): A2M, AARS1, ABCA1, ABCA12, ABCA4, ABCC4, ABCC5, ABCG1, ABHD11, ABHD3, ABHD4, ABHD5, ABHD8, ABI3BP, ABLIM1, ABLIM2, ABLIM3, ACBD7, ACSL3, ACSL5, ACTR3C, ACVR2A, ADA, ADAM19, ADAM23, ADAM9, ADAMTS15, ADAMTS18, ADAMTS3, ADAMTSL3, ADCY1, ADCY2, ADCY9, ADCYAP1, ADGB, ADGRA3, ADGRE2, ADGRF1, ADGRF4, ADGRG1, ADGRG2, ADGRL1, ADGRL3, ADGRV1, ADM2, ADRA1B, ADRA2C, ADRB1, ADRB2, AFAP1L1, AGPAT2, AGT, AHCYL1, AKAP12, AKAP13, AKAP19, AKNA, AKR1B10, ALDH1A3, ALDH1L2, ALDH3B2, ALPP, AMIGO2, AMMECR1, AMOT, ANGEL2, ANGPTL4, ANK1, ANKDD1A, ANKLE2, ANKRD1, ANKRD10, ANKRD13A, ANKRD22, ANKRD30B, ANKRD33B, ANLN, ANOS1, ANXA3, ANXA9, APOBEC3B, APOL6, APOLD1, AR, ARAP3, AREG, ARF6, ARHGAP1, ARHGAP11A, ARHGAP26, ARHGAP42, ARHGAP6, ARHGEF28, ARHGEF39, ARHGEF4, ARID3B, ARID5B, ARL4C, ARL6IP1, ARRB1, ARRDC4, ARSI, ARTN, ASCC3, ASF1B, ASRGL1, ASTN1, ASTN2, ATAD2, ATF6B, ATG16L1, ATOSA, ATOSB, ATP10A, ATP1A1, ATP1B1, ATP2B4, ATP2C2, ATP5MC3, ATP6AP1, ATP6V0A2, ATP6V1C2, ATP6V1E2, ATP8A2, ATP8B2, ATP9A, AURKA, AURKB, AVIL, AVPI1, AXIN2, AXL, AZGP1, B3GNT2, B3GNT3, B4GALNT1, B4GALT4, B4GALT5, BAALC, BACE1, BAG2, BAIAP2, BAIAP2L2, BASP1, BAZ1A, BBOX1, BBS12, BCAT1, BCKDHB, BCL6, BCR, BDH1, BDKRB1, BDKRB2, BECN1, BEX1, BHLHE41, BICC1, BICD1, BIRC5, BLACAT1, BLM, BMAL1, BMP3, BMP4, BMP6, BMP7, BNC2, BOLA3, BRCA1, BRCA2, BRD2, BRI3BP, BRINP2, BSG, BSN, BUB1, BUB1B, BZW1, C14orf132, C19orf12, C1GALT1, C1QL4, C1R, C1RL, C1S, C1orf116, C1orf56, C2CD5, C3, C4orf46, C5orf34, CA2, CA9, CABLES1, CABP7, CACHD1, CACNA1I, CACNA2D2, CACNG4, CALCOCO1, CALD1, CALHM2, CALHM3, CAMK2B, CAMK4, CAP2, CAPG, CAPN3, CAPN5, CAPN8, CAPSL, CARD11, CARS2, CASD1, CASK, CASP1, CASP10, CATSPER1, CATSPERB, CBLB, CCBE1, CCDC15, CCDC150, CCDC170, CCDC3, CCDC33, CCDC34, CCDC69, CCDC80, CCDC92, CCN1, CCN2, CCN3, CCNA1, CCNA2, CCNB1, CCND1, CCNF, CCSAP, CD180, CD40, CD55, CDA, CDC20, CDC25C, CDCA2, CDCA3, CDCA8, CDH4, CDH6, CDHR1, CDK1, CDK14, CDK2AP2, CDK6, CDKN2D, CDKN3, CDON, CDT1, CDYL2, CEACAM1, CEACAM6, CEBPA, CEBPG, CEMIP, CENPA, CENPE, CENPF, CENPH, CENPI, CENPL, CENPN, CENPO, CEP152, CEP55, CEP68, CEP85, CERK, CFB, CFI, CFLAR, CGNL1, CHAC1, CHEK2, CHI3L1, CHKA, CHN1, CHRNA7, CHRNB1, CHST11, CHST6, CIITA, CIMIP5, CIP2A, CIT, CKAP2L, CKAP4, CKB, CKS1B, CLCF1, CLCN5, CLDN11, CLDN4, CLDN8, CLEC18B, CLGN, CLIP1, CLIP4, CLSTN2, CLU, CNNM2, CNTN1, CNTN3, COG2, COL12A1, COL13A1, COL23A1, COL4A3, COL6A2, COL8A1, COPG2, COXFA4L3, CP, CPA4, CPD, CPE, CPZ, CREB5, CREBRF, CRISPLD1, CRYAB, CRYBG2, CSF1, CSGALNACT1, CSMD2, CSPG4, CST6, CTIF, CTNNA1, CTSO, CUBN, CX3CL1, CYB5R2, CYB5R5, CYBA, CYBRD1, CYP1A1, CYP1A2, CYP1B1, CYP24A1, CYP26B1, CYP2S1, CYP4B1, CYP4F12, CYRIA, CYSRT1, DAAM1, DACT1, DAG1, DAP, DAPK1, DARS2, DCAF8, DCAKD, DCBLD1, DCBLD2, DCDC2, DCK, DCPS, DCUN1D3, DDB2, DDIT4L, DDX50, DENND2B, DEPDC1, DEPDC1B, DESI1, DHCR24, DHRS11, DHRS2, DHTKD1, DIAPH3, DICER1, DIDO1, DIMT1, DIP2B, DIRAS1, DIRAS3, DIS3L, DKK1, DKK3, DLC1, DLG3, DLG4, DLGAP1, DLGAP5, DLL1, DLX3, DNAAF3, DNAH2, DNAJC22, DNASE2, DNER, DNM1, DNMT3B, DOCK10, DOCK2, DOK5, DOP1A, DPF3, DPP4, DPP6, DPYD, DPYSL3, DPYSL5, DRAP1, DRC11, DSC2, DSC3, DSCAML1, DST, DTNA, DTX3L, DUSP14, DUSP16, DUSP4, DUSP5, DUSP6, DYRK1B, DYSF, E2F7, EBF2, ECHDC1, EDEM1, EEF1A2, EEF2K, EEIG2, EFEMP1, EFNA1, EFNA5, EFNB2, EFR3B, EGF, EGR1, EGR3, EID1, ELF1, ELFN2, ELOVL6, EME1, EML4, EMP2, EMX2, ENC1, ENTPD2, EPB41, EPB41L1, EPB41L2, EPB41L3, EPB41L4A, EPB41L4B, EPC1, EPHA4, EPHX1, EPS15, ERBB4, ERCC6L, ERG, ERICH3, ERMAP, ERVMER34-1, ESPL1, ESPN, ESYT2, ETFBKMT, ETNK2, ETS2, ETV1, ETV4, ETV5, EXD2, EXT1, EYA2, EYA4, F12, FAH, FAM107A, FAM107B, FAM131B, FAM13A, FAM167A, FAM20A, FAM43A, FAM81A, FAM8A1, FAN1, FANCB, FANCD2, FANCI, FANCM, FAP, FAR2, FAT3, FBLN1, FBLN7, FBN1, FBXO32, FCHO1, FCRLB, FERMT2, FGF13, FGF2, FGFBP1, FGFR2, FGFR3, FILIP1L, FLG, FLT4, FMNL2, FN1, FNBP1L, FNDC11, FNDC5, FOLH1, FOLR1, FOSL1, FOXC1, FOXC2, FOXM1, FOXP1, FOXRED2, FOXS1, FPGT-TNNI3K, FRAS1, FREM2, FRMPD3, FUCA2, FUT2, FUT3, FXYD6, FYB1, FYCO1, FYN, FZD2, FZD5, GABPB2, GABRE, GABRG3, GABRP, GABRQ, GALNT10, GALNT12, GALNT13, GALNT14, GALNT16, GALNT9, GARIN1A, GARIN1B, GARS1, GAS2L3, GASK1B, GATA5, GATA6, GBP1, GBP2, GCHFR, GCLM, GCNA, GDA, GEM, GFOD1, GFPT2, GGH, GINS4, GJA5, GJB3, GLIS3, GLS, GLS2, GMPR, GNAL, GNAZ, GNL3L, GOLGA7B, GOLGA8B, GOLIM4, GOT1, GPC6, GPCPD1, GPHN, GPNMB, GPR19, GPR39, GPRC5C, GPSM2, GPX3, GRAMD1B, GREB1L, GRIN2B, GRIP2, GRK5, GSAP, GSTCD, GTF2IRD2B, GTPBP8, GTSE1, GUCY1A2, GUCY1B1, GYG2, H1-0, H1-3, H1-5, H2AC11, H2AC12, H2AC13, H2AC14, H2AC15, H2AC16, H2AC21, H2AC25, H2AX, H2AZ2, H2BC10, H2BC11, H2BC12, H2BC14, H2BC15, H2BC17, H2BC26, H2BC3, H2BC8, H3C1, H3C10, H3C11, H3C12, H3C13, H3C2, H3C7, H3C8, H4C1, H4C3, H4C4, H4C6, H4C8, HASPIN, HCFC1R1, HCN3, HDAC9, HDDC3, HECW2, HES2, HEXB, HGSNAT, HIP1, HJURP, HMCN1, HMGB2, HMGB3, HMGN2, HMMR, HOMER2, HOXA1, HOXA5, HOXB3, HOXC8, HPCAL4, HRH1, HROB, HS3ST1, HTR1D, ICAM1, ID4, IDH2, IFFO2, IFT172, IGDCC4, IGF1R, IGFBP3, IGFBP5, IGFBP6, IGSF3, IL15, IL1R2, IL1RAP, IL1RN, IL22RA1, IL7R, ILDR2, INCENP, INHBA, INPP4B, INPP5A, INSYN1, INSYN2B, IQGAP2, IQGAP3, IRF2BP2, IRS1, IRX4, ISL1, ISLR2, ITGA11, ITGA2B, ITGA4, ITGA5, ITGAV, ITGAX, ITGB3, ITGB6, ITM2C, IVL, JARID2, JAZF1, JCAD, JMY, JUN, KANK4, KANSL3, KCNB1, KCNC3, KCNF1, KCNG1, KCNH2, KCNIP3, KCNJ11, KCNJ2, KCNK15, KCNK3, KCNQ3, KCNS3, KCNV1, KCTD10, KCTD21, KDM1B, KHDRBS3, KIAA0040, KIAA0825, KIAA1191, KIF11, KIF13A, KIF14, KIF15, KIF18A, KIF1A, KIF1B, KIF20A, KIF20B, KIF21B, KIF23, KIF2C, KIF4A, KIF5C, KIFC1, KLF13, KLF4, KLF9, KLHDC8A, KLHL13, KLHL14, KLHL15, KLHL24, KLK1, KLK6, KLK7, KNL1, KNSTRN, KPNA2, KPNA5, KRT23, KRT3, KRT4, KRT6B, KRT78, L1CAM, LAMA3, LAMB1, LAMC1, LAMP1, LANCL3, LBH, LBHD1, LDLR, LEMD1, LGALS1, LGI2, LGMN, LGR6, LIMCH1, LIN52, LIN7A, LINGO1, LIPC, LIPG, LIPH, LMCD1, LMNB1, LMO1, LNX1, LONRF2, LONRF3, LOXL1, LOXL4, LPIN2, LRATD1, LRCH2, LRG1, LRIG3, LRP12, LRRC15, LRRC32, LRRC4, LRRC42, LRRC75A, LRRK1, LRRN2, LRRN4, LSM14B, LTBP2, LURAP1L, LUZP2, LXN, LYN, LYNX1, LZTS1, MAB21L1, MACIR, MACROH2A1, MAD2L1, MAGEH1, MAGI3, MALL, MALT1, MAMDC2, MANF, MAP1A, MAP1B, MAP2K5, MAP3K1, MAP3K9, MAP4K2, MAP7, MAP7D2, MAPK8IP2, MARCHF1, MARCKS, MARS1, MAST1, MAST4, MAT2A, MAX, MB, MBLAC2, MCC, MCF2, MDGA1, ME3, MECOM, MED30, MEF2C, MEOX1, MET, METTL21A, METTL25, MFGE8, MGAT5, MGLL, MIB1, MID1, MIDEAS, MIF4GD, MINDY1, MISP3, MKX, MLLT11, MMP15, MMP2, MMP24, MMP7, MN1, MORC2, MORC4, MORN3, MOXD1, MPHOSPH9, MPIG6B, MPPED2, MPV17L, MSN, MSRB3, MSX2, MT1A, MT2A, MTBP, MTERF4, MTFR2, MTHFD2, MTR, MTSS1, MUC3A, MUC5B, MYBL1, MYBL2, MYBPH, MYC, MYD88, MYEF2, MYEOV, MYL9, MYLIP, MYO9A, MYOZ3, MYRF, MYRIP, MYT1, N4BP2, N4BP3, NAB1, NABP1, NADK2, NAGA, NAGK, NALCN, NAPEPLD, NAV1, NAXE, NCAM1, NCAPD2, NCAPD3, NCAPG, NCAPG2, NCAPH, NCCRP1, NCOA2, NCOA4, NCOA5, NDC80, NDE1, NDRG1, NDRG4, NDUFS8, NEBL, NECTIN1, NECTIN4, NEGR1, NEIL3, NEK11, NEK2, NEK6, NEK9, NEMP1, NEMP2, NES, NET1, NEURL1B, NEXMIF, NFASC, NFATC2, NFIA, NFKB1, NFX1, NGEF, NGFR, NIN, NIPAL2, NIPSNAP1, NKD1, NKX2-1, NLRC5, NME4, NMT1, NMU, NOD2, NOG, NOL8, NOMO1, NOPCHAP1, NOTCH2, NOVA1, NOVA2, NOX4, NOX5, NPAS2, NPR1, NPTX1, NPTXR, NPY1R, NR1H3, NR3C2, NR4A1, NR5A2, NRG1, NRG2, NRP1, NRP2, NRSN2, NSD2, NSFL1C, NSG1, NTAN1, NTF3, NTNG1, NUAK2, NUDT1, NUDT8, NUF2, NUP50, NXPH4, NYAP2, OAF, OAS2, OAS3, OGT, OIP5, OLFM1, OLFML2A, OLFML2B, OMA1, ONECUT2, ORAI1, ORC6, OSBPL10, OSBPL1A, OSMR, OSR2, OTUB2, OTUD4, OTUD7B, OTULINL, OVOL1, OVOL2, OXTR, P3H2, P3H3, PABPC1, PABPC4, PACSIN1, PADI1, PAG1, PALD1, PAQR5, PARVA, PAWR, PAX9, PBK, PBLD, PBX1, PBX4, PCDH1, PCDH10, PCDH19, PCDHA4, PCDHB11, PCDHB12, PCDHB15, PCDHB4, PCDHGA10, PCDHGA11, PCDHGA12, PCDHGA5, PCDHGA6, PCDHGA7, PCDHGA8, PCDHGA9, PCDHGB3, PCDHGB4, PCDHGB6, PCDHGB7, PCDHGC3, PCGF3, PCK2, PCMTD2, PCNX4, PCOLCE, PDCD4, PDE4DIP, PDE5A, PDE7A, PDE7B, PDGFC, PDGFRL, PDIA3, PDIA4, PDIA6, PDK3, PDK4, PDLIM1, PDLIM5, PDZD2, PDZD4, PDZK1, PDZRN3, PEA15, PECAM1, PEG10, PELI2, PEMT, PER2, PFKFB4, PGAM5, PGCKA1, PHACTR4, PHF19, PHGDH, PHLDA1, PHLDB1, PHLDB2, PI4K2B, PI4KB, PIANP, PIAS3, PIF1, PIGK, PIK3C2B, PIK3IP1, PIK3R1, PIK3R3, PIMREG, PIP5K1A, PIP5KL1, PITPNC1, PITPNM1, PJA1, PKD1L2, PKHD1L1, PKP1, PLAAT4, PLAT, PLCE1, PLCG2, PLCH1, PLD1, PLEKHA4, PLEKHA6, PLEKHG2, PLEKHG4B, PLEKHS1, PLK1, PLPP5, PLSCR1, PLSCR4, PLXDC1, PLXNA1, PLXNA2, PLXNA4, PMAIP1, PMEPA1, PNMA2, PNMA3, PNOC, PNP, POC1A, PODNL1, PODXL, POGLUT1, POLQ, POLR1A, POLR1E, POLR3C, POPDC1, POPDC3, POU2F3, PPARGC1A, PPDPF, PPFIA4, PPM1H, PPP1R12B, PPP1R14C, PPP1R16B, PPP1R1B, PPP1R3B, PPP1R9A, PPP2R2C, PPP4R4, PRDM8, PRDX6, PRELP, PREX1, PRICKLE1, PRIMA1, PRKACB, PRKCA, PRKCH, PRKCSH, PRKG1, PRMT2, PROM1, PROM2, PROS1, PROSER3, PRPF3, PRR11, PRR15L, PRR16, PRSS23, PSAT1, PSORS1C2, PSTPIP2, PTCHD1, PTGES, PTGR3, PTP4A3, PTPN13, PTPN21, PTPN3, PTPRE, PTPRH, PTPRR, PTPRU, PTX3, PWP1, PXDN, PYCR1, QPCTL, QTMAN, RAB11FIP1, RAB15, RAB19, RAB26, RAB39B, RAB3IL1, RAB6B, RAB7B, RABEPK, RACGAP1, RAD21L1, RAD51, RAD51AP1, RAET1E, RAI2, RALGAPA2, RAP1GAP, RARB, RARRES1, RASAL2, RASD2, RASL11A, RASSF2, RASSF9, RAVER2, RBBP8NL, RBM39, RBM47, RBMS1, RBMS3, RBPMS, RCAN2, RCC2, RCN1, RDH10, REEP4, RERG, RESF1, REXO2, REXO5, RFC5, RFFL, RFTN1, RFWD3, RGS3, RGS7, RGS9, RHBG, RHEBL1, RHOBTB2, RHOBTB3, RHOF, RIMBP2, RIMS3, RIMS4, RIOK1, RMDN2, RMI2, RND3, RNF10, RNF122, RNF144A, RNF144B, RNF150, RNF152, RNF19A, RNF223, RNF224, RNF26, RNFT2, RNPC3, ROBO3, ROBO4, RPAIN, RPL39L, RPN1, RRAGD, RRM1, RRM2, RSL1D1, RSPO3, RSPO4, RSPRY1, RTN2, RTN4RL1, RTTN, RUFY3, RUMY1, RUMY2, RUMY3, RUSC2, RYR2, S100A4, S100A5, S100A9, S1PR1, S1PR3, SACK1D, SAMD5, SC5D, SCD, SCFD2, SCN5A, SCNN1B, SCNN1G, SDC1, SDC2, SDC3, SDCCAG8, SDK1, SDR16C5, SEC14L1, SEC14L2, SEMA3C, SEMA4A, SEMA4B, SEMA5A, SEMA6B, SEMA6D, SEPTIN3, SERINC2, SERINC5, SERPINA1, SERPINB3, SERPINE2, SERTM1, SESTD1, SEZ6, SFRP1, SFTPD, SGO1, SGO2, SGPP2, SH2D4A, SH2D6, SH3BGRL3, SH3BP4, SH3KBP1, SH3PXD2B, SH3TC1, SH3TC2, SHANK1, SHC1, SHC3, SHC4, SHCBP1, SHMT2, SHPRH, SHROOM4, SIAH2, SIAH3, SIK2, SIPA1L1, SIPA1L2, SIRPB1, SIRT2, SIRT5, SIX1, SKA1, SKA3, SLC11A2, SLC12A6, SLC13A5, SLC15A2, SLC16A14, SLC1A1, SLC1A3, SLC1A4, SLC1A5, SLC22A23, SLC22A3, SLC22A5, SLC25A10, SLC25A27, SLC25A29, SLC25A35, SLC25A43, SLC26A2, SLC26A5, SLC27A2, SLC28A3, SLC2A13, SLC2A3, SLC2A5, SLC2A9, SLC30A3, SLC34A2, SLC35B1, SLC35B3, SLC35B4, SLC37A1, SLC37A2, SLC39A8, SLC40A1, SLC41A2, SLC44A2, SLC4A10, SLC4A4, SLC4A8, SLC67A1, SLC6A11, SLC6A12, SLC6A17, SLC6A6, SLC6A9, SLC7A11, SLC7A5, SLC7A6, SLC7A8, SLC8A1, SLC9A2, SLC9B2, SLCO3A1, SLCO4A1, SLCO4C1, SLCO5A1, SLFN5, SLIT2, SLIT3, SLITRK4, SMAD9, SMAP2, SNAI1, SNED1, SNN, SNTA1, SNX19, SNX29, SNX30, SOCS2, SOCS3, SOCS5, SOCS6, SOD2, SORCS2, SOX18, SOX4, SOX9, SP110, SP6, SPAG5, SPATA18, SPATS2L, SPC24, SPC25, SPDL1, SPECC1, SPIN4, SPINK5, SPIRE1, SPNS2, SPOCK1, SPOCK2, SPRY4, SPTB, SPTBN1, SPTSSB, SPX, SRCIN1, SREK1, SRGAP3, SRI, SRMS, SRRM3, SRSF6, SSPN, SSR4, ST3GAL1, ST3GAL4, ST3GAL5, ST6GAL1, ST6GALNAC2, ST6GALNAC5, ST8SIA1, ST8SIA5, STAC, STAG1, STAT3, STAT6, STC2, STING1, STK36, STK39, STMN1, STOM, STON2, STRA6, STXBP6, SULF1, SULF2, SULT2B1, SUSD6, SV2A, SVIL, SYDE2, SYN2, SYNE3, SYNJ2, SYNPO, SYT1, SYT11, SYT13, SYT2, SYT7, TACC3, TACSTD2, TAFA3, TAGLN, TBC1D16, TBC1D2B, TBX18, TCF7, TCHH, TCN1, TDRKH, TEAD2, TEDC2, TENM2, TENM3, TEX2, TF, TFAP2C, TFAP4, TFCP2L1, TGFB1, TGFB1I1, TGFB2, TGFBI, TGFBR1, TGIF1, TGM2, THBS1, THRB, THRSP, TIAM1, TIAM2, TIMELESS, TIMP3, TIMP4, TLE4, TLN2, TLR6, TM2D3, TMCC3, TMED10, TMEM107, TMEM131L, TMEM150A, TMEM154, TMEM164, TMEM205, TMEM229B, TMEM270, TMEM273, TMEM43, TMEM45B, TMEM47, TMEM51, TMEM59L, TMEM61, TMEM63C, TMEM74B, TMPRSS13, TMPRSS2, TMPRSS4, TMT1B, TMTC1, TNFAIP3, TNFRSF11B, TNFRSF21, TNFSF10, TNFSF15, TNNT1, TNS3, TOGARAM1, TOP2A, TOX2, TP53INP1, TPD52L1, TPM1, TPM4, TPST1, TPX2, TRAIP, TRANK1, TRHDE, TRIB1, TRIB2, TRIM25, TRIM27, TRIM44, TRIM45, TRIM7, TRIO, TRIP13, TRNP1, TROAP, TRPM8, TRPV3, TRPV6, TSC22D2, TSC22D3, TSGA10, TSHZ1, TSHZ3, TSPAN1, TSPAN12, TSPAN13, TSPAN15, TSPAN18, TSPAN5, TTC3, TTC39A, TTC39B, TTC7B, TTC9, TUBA1B, TUBA1C, TUBA4A, TUBB4A, TUBB4B, TUBG1, TUBG2, TUFT1, TUT4, TUT7, TXLNG, TXNIP, TYMS, UBASH3B, UBE2C, UBE2QL1, UBE2S, UBE3B, UBL3, UCP2, UGCG, UGT2B7, UGT3A2, ULBP1, ULBP2, UNC13A, UNC13D, UNC5A, UNC80, UPK1B, UPK2, UPP1, USH1G, USP38, USP54, UTP20, UTP25, UTRN, UTS2R, VAV3, VCL, VEGFA, VEPH1, VIPR1, VPS26B, VPS37D, VSIG10L, VTCN1, VWA5B2, VWDE, WASF1, WDHD1, WDR54, WDR62, WDR91, WFS1, WLS, WNT5A, WNT6, WNT7A, WNT8B, WSCD1, WT1, WWC2, WWC3, XDH, XKR4, XPO5, XXYLT1, YARS1, YBX2, YIF1B, YPEL3, ZBTB1, ZBTB35, ZBTB46, ZBTB7C, ZFP92, ZFYVE26, ZHX1, ZNF165, ZNF208, ZNF224, ZNF225, ZNF226, ZNF227, ZNF229, ZNF239, ZNF26, ZNF280A, ZNF34, ZNF350, ZNF385A, ZNF462, ZNF467, ZNF483, ZNF488, ZNF527, ZNF528, ZNF529, ZNF560, ZNF568, ZNF577, ZNF586, ZNF618, ZNF708, ZNF737, ZNF75A, ZNF84, ZNF860, ZSCAN31, ZWILCH, ZWINT
